Paper: PMC7677690
Source: Rummagene, which extracts columns of genes from supplementary tables. Genes are given as human symbols even where the study used another organism, and not in the table's order.

Column: main.nxml--Formula
Caption: value. The pH, viscosity, and desirability value of F1–F9 and Fpred were given in **Table 10**  The pH, viscosity, and desirability value of formula F1–F9 and FpredF1F2F3F4F5F6F7F8F9Fpred
Genes (7): ATP5PF, F2, F3, F5, F7, F8, F9
